Paper: PMC10136643
Gene lists read by software from the paper's tables and supplementary files (Rummagene). Names were converted to human gene symbols, whatever the organism studied; row order is not kept.

Column: cancers-15-02271.nxml--Unnamed_0
Caption: the loading control. The DNA sequences of the primers used are as shown in **Table 1**  DNA sequences of primersSRSF1SRSF2SRSF3SRSF4SRSF5SRSF6SRSF7SRSF8SRSF9SRSF10SRSF11SRSF12ActinBQNCOR2NCOR2-BQ splicing
Genes (13): NCOR2, SRSF1, SRSF10, SRSF11, SRSF12, SRSF2, SRSF3, SRSF4, SRSF5, SRSF6, SRSF7, SRSF8, SRSF9
